Paper: PMC9719512
Gene lists read by software from the paper's tables and supplementary files (Rummagene). Names were converted to human gene symbols, whatever the organism studied; row order is not kept.

Column: 41467_2022_35126_MOESM11_ESM.xlsx-Suppl_Figure_2a-Unnamed_1; 41467_2022_35126_MOESM11_ESM.xlsx-Suppl_Figure_2a-Unnamed_6; 41467_2022_35126_MOESM11_ESM.xlsx-Suppl_Figure_2a-Unnamed_11
Genes (524): IL1B, KLRK1, LAYN, IFI27, KDELR1, CD48, RUNX1, CD24, XCL1, WNT1, VNN2, CCR3, ITGAE, ITGA1, ZAP70, PAX5, TNFAIP3, NIBAN3, CD52, TREM1, HLA-A, VSIG4, IFITM3, TNFRSF18, FOSL1, MCM4, MR1, ID3, AHR, SLAMF1, NINJ2, IL15RA, IL12RB2, IL18R1, IL12A, WNT6, JUND, BACH1, TRAT1, CCR10, MMP9, ZBTB16, TLR8, PRDM1, IKZF2, GNAI2, REL, PDCD1, BTLA, VDR, TNFRSF25, FCER2, SATB1, LAP3, CTLA4, BLNK, IL1RN, LTB, IFNAR1, BCL2L1, THEMIS, TNFSF8, CNOT2, SELL, LYN, TNFSF13B, ARG1, AURKB, IL31, IL9R, CXCL1, TOP2A, EOMES, ID2, ITGAX, CD247, CD8B, CST7, NFKBIZ, APOBEC3G, HAVCR2, PDGFB, C1QA, SMAD3, MAPK1, CSF3, TYMS, FGF22, CD69, QPCT, GAPDH, KLRC3, AQP9, CXCL5, S100A11, B3GAT1, ENTPD1, ICAM1, IFNGR2, ITK, CD36, LTA, ITGAL, PDIA6, NKG7, TCL1A, BCL2A1, ITGA4, LAG3, CD40LG, IL17RE, CD163, CCL2, SGK1, GZMA, STAT1, RUNX3, IFNAR2, IL18BP, TNFSF13, LGALS3, CXCR3, CNTNAP3, CCR7, IL3, GATA3, CCR1, BCL2, CLEC10A, DUSP2, CD63, DUSP4, CD9, RGS1, ZFP36, LCK, AQP3, HLA-DMA, CXCL16, IL33R, CD3D, BCL11B, CD80, FYB1, BACH2, CD79B, CREM, CXCL8, CXCL13, CCL19, IFNA1, SELPLG, FGF9, IL17A, CD22, DOCK8, BATF, IER3, RUNX2, IFIH1, CTSG, CD6, JCHAIN, MME, C1QB, IL2RB, CASP1, NAMPT, SPP1, STAT6, LAMP1, CCND2, THBD, CD14, CMTM2, RNASE6, VMO1, YBX3, GPR183, CD1C, TNFRSF9, ADGRG1, CXCL10, CD300A, FOXO3, KIR2DL4, DEFA3, FUT4, NOTCH1, CD209, LILRB1, FTH1, CD4, IFI16, PRF1, IL18, CR2, VEGFA, MMP25, CD244, LIF, CD8A, VPS28, LGALS1, LGALS9, CXCR1, EPX, CX3CR1, FCER1A, CASP3, IL12RB1, MMP12, CCL3, PTTG2, IL9, CXCR6, TIGIT, GIMAP2, CASP8, FLT3, CEBPD, BLK, CXCL2, CEACAM8, GZMK, KLRC2, FCER1G, IL6, CLEC4D, MYB, MT2A, FOXP3, CMKLR1, ICOS, DDIT3, VCAM1, IRF3, CCL13, CLEC4E, SOCS2, IL26, NR4A2, ARL4C, TNFSF10, CD37, TLR7, MKI67, CD44, SOCS3, SLC7A7, BTG1, STING1, BIRC3, RORC, S100A8, HMMR, IL2RG, CD33, CSF1, CD74, KLRD1, DLL4, IL4R, DPP4, MZB1, PCLAF, TGFBI, STAT5A, NFATC1, TLR2, UBE2C, IL10, CCR8, PI3, LAT2, EGR1, TNFRSF4, IL18RAP, CCR4, LEF1, IL2RA, VPREB3, TNFRSF8, IL21R, TMEM97, CD40, NFKB2, IRF1, MYC, ALAS2, DEFA4, GZMM, POU2AF1, IKZF3, SLC16A1, HLA-DQB1, AIM2, WNT10A, NCR3, PMCH, CCL5, CBLB, HOPX, ZBED2, BCL6, GNLY, TNFRSF1B, ITGAM, GPR65, VSIR, PCNA, RIGI, TPSAB1, PTGDR2, ANXA5, APOE, DUSP1, IRF8, CD27, IRF4, IFNG, BPI, STAT4, NCOR2, THBS1, IRF7, LILRB4, NR4A1, GIMAP5, ANXA1, CXCL3, CD72, BATF3, IL21, IL6R, PTPN22, S100A12, IL23R, CHI3L1, CD3E, CXCR5, HLA-DRA, NT5E, AOC3, NCAM1, CD68, F5, MYO18A, FOXP1, CD2, FOS, FAS, CD160, CLC, CSF2, USP18, EBF1, CTSW, IL32, NR1D1, MAF, LAMP3, IL7R, CD86, IL5, FASLG, FYN, TOX, PGF, NFATC2, ZNF683, RNASE2, PIK3AP1, CCL4, ATF6B, GZMB, IL23A, CD70, TNFSF9, HLA-DPA1, CCR9, KLRB1, ADGRG3, NFKB1, MS4A1, AHNAK, FOXO1, STAT3, IGBP1, ELANE, CD38, TSPAN32, PIK3IP1, KLRF1, LY86, RORA, GPR171, NR4A3, PSEN1, ADAR, TNF, IL17F, AREG, KIR2DL1, TBX21, CD200, CCL20, FGF1, IL6ST, S1PR1, TGFB1, BIN2, NFKBIA, TGFA, ITGB2, IL1R2, PTPRC, TLR9, FOSL2, CD274, CXCR2, CXCL11, LILRB2, FOSB, ADGRE1, TGFB3, IL3RA, TNFRSF17, IKZF1, S100A9, ZEB2, BAX, GBP5, NR3C1, STAT2, CCL17, F13A1, TCF7, OAS1, CCR2, CCL22, TCF4, SIT1, IL25, WNT3A, KLRC1, CPA3, TNFRSF13C, TNFSF14, SNCA, CD1A, OSM, SLC4A10, IL1A, XCL2, TRIB2, XBP1, CXCR4, FCGR3A, TXK, ZBTB32, CD79A, ADA, MGST1, RIPOR2, IL4, KLRC4, IL15, PDIA4, MCM2, CD28, IL1R1, BTG2, CD5, FCN1, GZMH, CCL1, IL22, RPN2, CD3G, IL13, IL33, CD1B, LRRC32, CD7, ZBP1, ISG15, IFNGR1, MMP28, HIF1A, ACE2, CD34, CTSD, S100A10, IL2, CXCL9, LAT, JUNB, FURIN, NFAT5, TNFRSF1A, PASK, LIPA, LAIR2, KCNE3, KLRG1, AZU1, KIT, IFITM2, CCR6, IRF9, SOCS1, CASP5, PDGFA, JUN, NRP1, SLC25A37, FN1, CCR5, EGR3, MITF, GAB2, CHI3L2, IFITM1

Column: 41467_2022_35126_MOESM11_ESM.xlsx-Suppl_Figure_2e-Unnamed_1
Genes (21): PGF, PDGFA, WNT10A, CSF2, TGFB3, TNF, CXCL10, FURIN, CCL3, VEGFA, HIF1A, IL1A, MMP28, THBS1, MMP25, TGFB1, AREG, PDGFB, IL6, TGFA, CSF1

Column: 41467_2022_35126_MOESM11_ESM.xlsx-Suppl_Figure_7d-Unnamed_1
Genes (348): S100A11, VAMP8, HSPE1, GPBP1, S100A10, JUN, CCNI, SELENOK, EIF2S3, CNBP, PTPRC, STK17B, ANXA5, RNF19A, GHITM, ECH1, S100A4, NR4A1, DDIT3, TBC1D4, FTH1, CAPG, GATA3, FOSB, IRF1, EIF4B, GPX1, CNOT6L, UBC, BBLN, SH2D1A, MYADM, ITGB7, ATP5MJ, TNFAIP3, STAT1, SMAP2, PRPF38B, DYNLT3, SAP18, PPP1CB, FAM89B, PSMB9, ARPC2, CTLA4, BATF, RPL39, CARHSP1, FTL, RAP1A, PTP4A2, CRIP1, WDR74, JAML, DUSP4, TNRC6B, HSPA5, NCF1, TUBA1A, IFITM1, N4BP2L2, PSME2, CAPZA1, FOS, ARGLU1, RPN2, NPC2, TGIF1, DNAJB1, IL2RG, PDLIM2, DUSP5, PRMT1, PSMB1, NDUFA12, CD48, SUB1, DNPH1, RSL24D1, SIAH2, ARRB2, UBE2B, C12orf57, RPS15A, HLA-DPA1, REEP5, RBM3, PTGER2, EMC4, TNFRSF1B, LY6E, PASK, ATP6AP2, CD96, CARD16, SEPTIN1, ARID5A, ARHGDIB, SEC61G, MYL12B, VMP1, RGL4, ARF6, CDC42, CLIC1, ARL4A, POMP, UBE2L6, KLF2, CDC42SE2, IL32, NR3C1, NDUFB1, ANXA2, SFPQ, MDH1, STAT3, RNH1, CD63, PPCS, CORO1B, RGCC, ID2, EIF5A, MGST3, RPL23, RABAC1, CNIH1, ELF1, FABP5, CST7, SDHD, TAP1, TAGAP, HNRNPDL, CCND2, MT2A, COX7B, SRI, CD53, LIMS1, PPP1R11, PIM2, HLA-DRA, CDV3, RPL37, SRRM2, PNISR, IFNGR1, MCL1, TIGIT, MT-CO2, YWHAZ, YPEL3, TRAPPC6A, FYN, BST2, DRAP1, SH3BGRL3, RBPJ, HSPH1, H3-3B, VIM, HERPUD1, MT-CO3, HLA-F, BCAP31, LGALS3, HLA-A, EIF3E, ARPC3, SEPTIN6, CAPZB, SET, DUT, S100A6, BCL11B, KLF6, CCDC85B, FMNL1, PDIA3, HINT1, TXNIP, ENO1, RPS26, NACA2, CHORDC1, GZMA, DDX3X, APRT, MYL12A, LDHB, CD7, RPL36, NAP1L1, SUMO2, CD69, IFITM2, CXCR4, PGK1, ZFP36, HSPB1, HSPA8, GIMAP7, EVL, EMP3, REL, MT-ND1, MYL6, PYHIN1, RPL17, TBCB, CDC42SE1, MAF, MYDGF, DUSP2, PERP, SSR4, MT-ND3, SRGN, JUNB, PSME1, TFF3, PLP2, COX7C, HLA-C, HCST, ARHGDIA, BIRC3, TECR, GSPT1, LYSMD2, ISG15, PNRC1, SLA, PPP1R15A, TPR, MAGEH1, SATB1, MIF, DHRS7, YPEL5, IER2, ARF1, TBCC, CTSW, ANXA6, RPS2, HLA-E, PTGER4, CDKN1B, TSPYL1, ERP29, KLRB1, C1QBP, RSRP1, SELL, ITM2C, OSTF1, CYBA, CALM1, SRSF7, NFKBIA, UBB, RGS2, RPS11, CITED2, CCR7, GUK1, GBP2, LGALS1, ANXA1, CFL1, DAD1, RGS19, ZC3HAV1, ICA1, ICOS, MT-ND2, POLR2K, RPL34, GSTK1, G3BP2, RPSA2, RPLP0, TSC22D3, RPL41, PPP1CC, ATP5F1E, DNAJA1, HLA-B, DNAJB6, FKBP11, TNFRSF18, RESF1, GSTP1, EIF4A3, RNASET2, CD27, CD3E, TIMP1, GADD45B, ALOX5AP, MT1X, TMBIM6, ATRAID, SLC3A2, RPS27, EVI2B, DDX17, HNRNPH1, CYLD, TUBA1B, CORO1A, DUSP1, TNFRSF4, SBDS, NBEAL1, HOPX, CD99, EML4, CFLAR, UQCRB, DNAJB9, PDCL3, B2M, PTPN7, DDX24, AKAP13, GLIPR2, CREM, FCMR, ARID5B, PHLDA1, CXCL14, CASP1, FAM107B, RPS24, ITM2B, HSPD1, MYCBP2, SAMSN1, WSB1, ARID4B, SPOCK2, CCL5, RPS4Y1, MED10

Column: 41467_2022_35126_MOESM11_ESM.xlsx-Suppl_Figure_7d-Unnamed_6
Genes (185): DHRS7, HOPX, IL2RG, CAPG, GIMAP5, ANXA1, ALOX5AP, TNFRSF18, CD63, PRPF38B, FUS, HNRNPC, CREM, SRRM1, CCL5, IER2, DUT, CD48, SRRM2, CTSW, DDX17, ZC3HAV1, EIF5A, HSPD1, RPL17, PRRC2C, CTLA4, DDX3X, CDC42SE1, CD53, PPP1CB, NUCLEOLIN, HSP90AA1, CORO1B, MT-ND5, FOS, WSB1, DUSP4, GZMA, TNFRSF4, POMP, N4BP2L2, ARPC4, GSTP1, LDHB, B2M, HES4, ITM2B, DDX5, TRAPPC6A, H3-3B, TFF3, TNRC6B, RESF1, RNF213, REL, SMAP2, TIGIT, RPL3, HSP90AB1, PSME2, ARID5B, SMCHD1, MZT2B, TAGAP, DNAJB1, RBM39, SLA, PIM2, PTPRC, RPS2, CNBP, BRD2, EIF2S3, ARF6, IFNGR1, PTGER2, CAPZA1, LGALS3, HNRNPH1, MYCBP2, SPOCK2, PFN1, ECH1, SELENOK, FAM107B, PTGER4, TNFRSF1B, MYL12A, DNPH1, CYBA, PNRC1, TSC22D3, FAM89B, GIMAP7, HSPH1, ARHGDIB, VIM, ID2, RBM25, TAX1BP1, TNIP1, G3BP2, PTP4A2, SUB1, SEC61G, TC2N, VMP1, IFITM1, ELF1, RSRP1, SFPQ, STK17B, EMC4, RGS2, NAP1L1, ATP5MJ, JAML, CD7, CD69, TRA2B, MYL12B, MIF, EML4, LY6E, YWHAE, AKAP13, RPS24, MT-ND2, BST2, MAF, RPL39, H1-10, YWHAZ, DDX24, MBNL1, VAMP8, ATRX, ANXA2, CALR, MT1X, TMSB4X, TUBA1A, BATF, SET, RBPJ, CDC42, UQCRB, ERP29, EIF3E, ARGLU1, KLRB1, CDV3, FTL, RGCC, FABP5, TMBIM6, DYNLT1, LMNA, SMDT1, MT-ATP6, UBB, GSPT1, EMP3, MT2A, DUSP1, POLR2K, RPL23, MDH1, FKBP11, COX7B, GPBP1, SYNE2, MT-ND4L, S100A11, MT-ND3, BIRC3, GADD45B, TSPYL1, PTPN7, DAD1, PSMA4, RSL24D1, ZFP36, PSMB9

Column: 41467_2022_35126_MOESM5_ESM.xlsx-Supp_Table_2CD161hi_gene_module-Supplemental_Table_2_CD161hi_Gene_Module
Caption: T cells with CD161− CD4 T cells. Between the genes that were significantly upregulated (log**2**)  Supplementary Data 2
Genes (25): MYBL1, GPR65, IFI44L, BLMH, ATF3, ANKRD28, CCL20, SMAD7, KLRB1, BHLHE40, CDKN1A, IL4I1, DYRK3, RORA, ID2, CTC1, PDE4D, CYP2R1, MSH3, IFNGR1, PELO, IL23R, ERN1, XPNPEP1, MKNK1

Column: 41467_2022_35126_MOESM4_ESM.xlsx-Supplementary_Data_1_CD161_core-Supplemental_Table_1_CD161core_Genes
Caption: To test this idea, we phenotyped bulk CD**1**  Supplementary Data 1
Genes (39): B4GALT1, CACNA2D2, AUTS2, ACTN4, ALCAM, CD58, GPR65, AGO4, CERK, CTNNA1, ADRB2, DENND3, CCR2, GFPT2, GALM, ADCY9, CREB3L2, FAM43A, GBP5, CYB561, ABCA2, COL5A1, CTSH, ERN1, COL5A3, FAS, CAPN12, CFH, CLCF1, CLIC5, CYFIP1, DUSP5, CXCR6, FOSL2, COLQ, CD72, BMAL1, ABCB1, CAMTA1

Column: 41467_2022_35126_MOESM4_ESM.xlsx-Supplementary_Data_1_CD161_core-Unnamed_1
Caption: To test this idea, we phenotyped bulk CD**1**  Supplementary Data 1
Genes (42): MATK, IL15, IL18RAP, IL18R1, IL12RB2, IRAK2, IL23R, KLRG1, NETO1, KIF5C, MYO1D, LATS2, ATOSB, IGFBP4, LAG3, PIK3AP1, MAP3K8, PLXNC1, GPR68, JSRP1, KLRB1, IFI44, LONRF3, PBX4, METRNL, LTB4R, PHACTR2, LTK, GZMK, PHLDA1, PLCB1, PLEKHG3, IFNGR1, PERP, MAP3K5, NADK, NPC1, NBEAL2, MAFF, ME1, MYO1F, MICAL2

Column: 41467_2022_35126_MOESM4_ESM.xlsx-Supplementary_Data_1_CD161_core-Unnamed_2
Caption: To test this idea, we phenotyped bulk CD**1**  Supplementary Data 1
Genes (34): SLC7A5, TPM2, ZDHHC14, PTGDS, SESN1, VLDLR, SNAI3, WNT1, RORC, RASD1, THBS1, SYTL2, SIPA1L2, TNF, SLC2A8, TLE1, PRF1, PRDM8, SLCO3A1, RHBDF2, SYNE2, SMAD3, RAB11FIP1, RORA, YPEL1, VCL, PODXL, TNFSF14, PRDM1, SLAMF1, TNFRSF18, SMAD7, ZBTB16, SLC1A5

Column: 41467_2022_35126_MOESM9_ESM.xlsx-Supplementary_Data_6_Rhap_targ-gene_symbol
Caption: response Panel Hs in combination with custom panel covering 145 additional genes (Supplementary Data **6**)  Supplementary Data 6
Genes (523): CD68, HLA-A, TNFRSF25, DLL4, CD1B, IL17RE, AHNAK, CD200, ADGRG3, GPR183, PRDM1, CXCL3, CTLA4, JUND, FCN1, IFNGR2, KLRC4, PIK3AP1, CTSG, CXCL10, IL2RB, CCR1, BACH1, CXCL5, PI3, IL12A, IRF9, BTG1, GIMAP2, STAT3, NFKB1, TMEM97, IL3, S100A11, IL6ST, CD1A, CD24, CCL3, CTSD, LEF1, GPR171, CPA3, NCR3, VPREB3, VSIG4, IL12RB2, SMAD3, CD52, IL3RA, MR1, UBE2C, TOP2A, TYMS, IL21R, TNFRSF13C, PRF1, CCR7, ITGA4, SLC4A10, BIRC3, DDIT3, TLR8, IL1B, TCL1A, IL33, ID2, FLT3, PTPRC, CASP3, TNFRSF4, TNFAIP3, IL25, BCL6, AOC3, EBF1, FOXO3, SLC7A7, ZBTB16, EPX, DOCK8, AHR, TCF7, GBP5, CCR4, KLRB1, IL15RA, CSF3, XCL1, IFI27, DUSP1, SGK1, CD1C, TNFSF13B, PDCD1, LAT, RIPOR2, SIT1, NOTCH1, IL9R, CD2, CASP5, IKZF2, FOXP1, MAF, CCL2, TGFBI, CD36, BATF, FOXO1, ITGAM, PDGFA, CD14, NFAT5, BPI, CCR9, TRAT1, IL5, CD247, DUSP2, IFITM1, MKI67, CXCL11, B3GAT1, NINJ2, NIBAN3, CMTM2, TNF, CEACAM8, SELL, CREM, KLRC1, APOBEC3G, TNFRSF18, AURKB, PIK3IP1, IFNAR2, CD72, CXCR6, THEMIS, KIT, SOCS3, IRF4, IL4, SLAMF1, DPP4, FYB1, TBX21, LAYN, CD79A, FGF9, VDR, VSIR, CD244, QPCT, CX3CR1, FOS, BCL2, ITGAX, C1QB, IFNA1, TNFRSF9, PSEN1, NCAM1, PGF, C1QA, BLK, NCOR2, CD27, ARL4C, S100A8, PTGDR2, CD8A, CCL5, VNN2, CSF1, IL2RA, FCGR3A, FCER1G, CXCR1, MCM2, F5, ZBED2, NR4A3, CLEC4D, CSF2, ITGAL, JUNB, CEBPD, OSM, LIPA, CD40, CXCL9, IL33R, IL22, APOE, EOMES, GZMM, CHI3L2, MMP25, ZFP36, HIF1A, FUT4, GAPDH, ARG1, RORC, CD44, IL31, LAG3, EGR3, VCAM1, IER3, RUNX2, IL23A, CD3D, RIGI, CCL20, LGALS1, SOCS1, FURIN, IFNGR1, CCL1, SLC16A1, CXCR4, LILRB4, FOSL1, HLA-DPA1, F13A1, FASLG, KLRG1, LIF, PASK, THBS1, IFNAR1, NR3C1, TSPAN32, RORA, TNFSF13, DEFA4, PDIA6, CASP1, FYN, NFATC2, TLR9, POU2AF1, STAT6, CD209, KIR2DL1, CXCL16, ID3, IL10, ITGB2, CXCR3, S100A12, HLA-DMA, IL32, AIM2, OAS1, TNFSF10, IL6, TNFRSF1B, CD22, SELPLG, KDELR1, MGST1, CST7, CXCR2, CCL13, CD3G, LAIR2, MMP9, CLEC10A, HOPX, TNFSF8, AQP9, ZAP70, LAMP1, MT2A, NT5E, CASP8, XCL2, ADA, TXK, KLRF1, LGALS9, PAX5, NFKBIZ, TGFB1, ENTPD1, TCF4, NFKBIA, GZMB, CD37, TNFRSF1A, ACE2, ZEB2, CHI3L1, BTG2, NR4A2, GZMK, CD3E, RPN2, CXCR5, ELANE, CD38, TOX, KLRK1, NR1D1, KLRD1, RGS1, CCL19, GNLY, PTPN22, NFKB2, NRP1, AREG, CCR6, IL23R, MMP28, IL12RB1, MZB1, BATF3, CCL17, CD6, ADGRE1, KIR2DL4, THBD, USP18, CD69, ITGA1, MMP12, CCL22, CXCL8, TREM1, IL17F, KLRC3, LY86, IL1RN, HAVCR2, BCL11B, FOXP3, IL18R1, TGFA, IL9, BIN2, NFATC1, IFITM2, SPP1, CD79B, RNASE2, HLA-DRA, ICOS, CMKLR1, JUN, CCND2, IL17A, REL, PDIA4, MAPK1, CXCL13, CLEC4E, MYC, NKG7, YBX3, MME, LAP3, ALAS2, TNFRSF17, IRF7, IL2, LYN, CD40LG, TIGIT, BLNK, CCR2, CD63, IL18, TRIB2, LGALS3, FTH1, FN1, PCLAF, MCM4, TGFB3, XBP1, MYB, SNCA, WNT3A, S100A9, IKZF3, VMO1, STING1, ATF6B, WNT10A, EGR1, IFITM3, CD70, IL1A, CCR8, ZBTB32, CCL4, VPS28, ANXA5, ZBP1, FGF1, IL21, ITGAE, CD9, TARP, ISG15, MYO18A, FCER2, PMCH, MS4A1, BTLA, HLA-DQB1, LRRC32, KCNE3, TNFSF9, GNAI2, CD86, HMMR, IL1R1, CCR3, LCK, IRF3, LTA, ZNF683, IL13, GZMA, KLRC2, ADAR, LAT2, CXCL2, CD7, VEGFA, CNTNAP3, CD5, GZMH, CD74, AQP3, AZU1, CCR5, IL7R, CD4, PCNA, DEFA3, ANXA1, MITF, IFI16, CTSW, LAMP3, TLR7, IL2RG, STAT1, FOSL2, CD48, NR4A1, LTB, IL15, IRF1, DUSP4, CR2, WNT6, SATB1, IGBP1, IL18RAP, CD34, CD28, FOSB, FGF22, IL6R, IL18BP, JCHAIN, CD8B, BAX, GATA3, S1PR1, CD300A, IL4R, FCER1A, BCL2L1, BCL2A1, FAS, CD274, GAB2, TLR2, RUNX3, WNT1, TNFSF14, ICAM1, CD80, PDGFB, IL26, CD163, NAMPT, SLC25A37, SOCS2, CCR10, GIMAP5, BACH2, RUNX1, CXCL1, GPR65, STAT2, STAT4, IRF8, CLC, S100A10, TPSAB1, IFIH1, CD160, IFNG, IKZF1, PTTG2, TNFRSF8, IL1R2, ADGRG1, ITK, CD33, CNOT2, CBLB, RNASE6, STAT5A
